Source: Rummagene, which extracts columns of genes from supplementary tables. Genes are given as human symbols even where the study used another organism, and not in the table's order.

Genes (34): ADORA1, ARHGEF10L, ARSL, C1QTNF5, CBX5, CCDC127, CLEC5A, DAXX, DNAAF11, ELP2, FAM13B, FKTN, HEXIM1, KIAA2013, LRP2BP, LSP1, LTF, MARCHF8, MATCAP1, MVB12B, NKX6-2, NPNT, NUBP1, PRMT2, RERG, SERPINA3, SLC4A11, SLC6A9, SPECC1L, SSRP1, TAF1D, TNC, USB1, VAT1
Column: 41380_2021_1248_MOESM12_ESM.xlsx-A_boruta_AD_classification-ensembl_gene_id; 41380_2021_1248_MOESM12_ESM.xlsx-A_boruta_AD_classification-hgnc_symbol
Caption: or control (NIA-Reagan criteria). The LTF gene was ranked highest (Fig.1A and Supplementary Table **S1A**)  Supplementary Table 1

Genes (25): AURKB, CHD4, CLEC5A, CLN8, CPPED1, CTAG2, GJB2, HRNR, KIF20A, LMTK1, LTF, NPNT, OPN1SW, PADI2, PLPP1, PRSS2, RRM2, SLC34A1, SLC45A3, TAF1D, TCERG1, TFF1, TMEM107, TP53TG3E, VAT1
Column: 41380_2021_1248_MOESM12_ESM.xlsx-B_boruta_predict_amyloid_total-ensembl_gene_id; 41380_2021_1248_MOESM12_ESM.xlsx-B_boruta_predict_amyloid_total-hgnc_symbol
Caption: or control (NIA-Reagan criteria). The LTF gene was ranked highest (Fig.1A and Supplementary Table **S1A**)  Supplementary Table 1

Genes (13): ADAMTS2, FBXL12, LTF, MVB12B, NDUFA7, PLCL1, PRSS2, SLC6A9, SLCO3A1, TBC1D3D, TUBB, UNC5B, VAT1
Column: 41380_2021_1248_MOESM12_ESM.xlsx-C_boruta_predict_amyloid_sfg-ensembl_gene_id; 41380_2021_1248_MOESM12_ESM.xlsx-C_boruta_predict_amyloid_sfg-hgnc_symbol
Caption: or control (NIA-Reagan criteria). The LTF gene was ranked highest (Fig.1A and Supplementary Table **S1A**)  Supplementary Table 1

Genes (12): ADAMTS2, CCDC69, COL27A1, LTF, MEPCE, MXI1, NAT16, NIT1, NRIP2, RFLNB, TAF1D, ZNF592
Column: 41380_2021_1248_MOESM12_ESM.xlsx-D_boruta_predict_tangles_total-ensembl_gene_id; 41380_2021_1248_MOESM12_ESM.xlsx-D_boruta_predict_tangles_total-hgnc_symbol
Caption: or control (NIA-Reagan criteria). The LTF gene was ranked highest (Fig.1A and Supplementary Table **S1A**)  Supplementary Table 1

Genes (14): ACO1, CLEC5A, DCHS2, FGFBP2, GNG4, KCNJ13, LRP2BP, LSM5, LTF, NPNT, PCIF1, SLC4A11, SLC6A9, TNIP1
Column: 41380_2021_1248_MOESM13_ESM.xlsx-A_XgbTree_Top20_genes-ensembl_gene_id; 41380_2021_1248_MOESM13_ESM.xlsx-A_XgbTree_Top20_genes-hgnc_symbol
Caption: models, second in the ‘xgbtree’ and 80th in the ‘glmnet’ model (see Supplementary Table **S2**)  Supplementary Table 2

Genes (14): ARSL, CLEC5A, DAXX, DCHS2, ELP2, LTF, MARCHF8, NPNT, PCIF1, SERPINA3, SLC4A11, SLC6A9, TAF1D, TNIP1
Column: 41380_2021_1248_MOESM13_ESM.xlsx-B_RandomForest_Top20_genes-ensembl_gene_id; 41380_2021_1248_MOESM13_ESM.xlsx-B_RandomForest_Top20_genes-hgnc_symbol
Caption: models, second in the ‘xgbtree’ and 80th in the ‘glmnet’ model (see Supplementary Table **S2**)  Supplementary Table 2

Genes (16): CLEC5A, DCHS2, EBNA1BP2, GNG4, LTF, MEGF9, MRGPRE, NPNT, PI4KA, PIGB, PPP1CA, PPP1CC, PRAP1, SLC41A1, SLC6A9, ZNF93
Column: 41380_2021_1248_MOESM13_ESM.xlsx-D_Rpart_Top20_genes-ensembl_gene_id; 41380_2021_1248_MOESM13_ESM.xlsx-D_Rpart_Top20_genes-hgnc_symbol
Caption: models, second in the ‘xgbtree’ and 80th in the ‘glmnet’ model (see Supplementary Table **S2**)  Supplementary Table 2

Paper: PMC8758478
